Source: Rummagene, which extracts columns of genes from supplementary tables. Genes are given as human symbols even where the study used another organism, and not in the table's order.

Genes (18): ERAP2, RASA1, LNPEP, CRHBP, SLC22A5, NR2F1, EDIL3, ST8SIA4, RIOK2, CSF2, IL4, IL13, IL3, GLRX, SEMA6A, IL5, DHFR, ERAP1
Column: v1.xml-Table_1-Symbolc

Genes (19): ERAP1, LVRN, ERAP2, IL13, RIOK2, NR2F1, IL5, DHFR, IL4, GLRX, SLC22A5, RASA1, LNPEP, ST8SIA4, CSF2, IL3, EDIL3, SEMA6A, CRHBP
Column: v1.xml-Table_1-Symbold

Genes (10): ERAP2, CSF2, ERAP1, CRHBP, IL4, LNPEP, LVRN, IL13, IL5, IL3
Column: v1.xml-Table_2-Gen

Paper: PMC2783187
